Paper: PMC6838448
Source: Rummagene, which extracts columns of genes from supplementary tables. Genes are given as human symbols even where the study used another organism, and not in the table's order.

Column: mmc2.xlsx-selected_genes_in_top_5_000-Gene
Genes (527): ABCG1, ACTL6A, ADAMTS1, ADARB1, AFG2A, AFG2B, AFG3L2, AGPAT3, AHCTF1, AIFM1, AIRE, AIRIM, ALDOA, AP2S1, APAF1, ARIH1, ARL1, ARSJ, ASPNAT, ATG101, ATL1, ATMIN, ATP5PB, ATP5PF, ATP5PO, ATP6V0C, ATXN2L, B3GNT5, BAK1, BCLAF1, BTBD16, BTN3A3, C18orf21, CACFD1, CAP1, CAPN8, CATSPERG, CBR3, CCDC174, CCNH, CCNI2, CCT4, CD19, CDC27, CDIPT, CDK13, CDK2, CEACAM3, CEP135, CFAP298, CFAP410, CHAD, CHD2, CHMP4C, CIAO2B, CLIC6, CLNS1A, CMIP, CNIH2, CNNM2, CNOT9, CNTNAP5, COA5, COL6A2, COPS4, COPS5, COPS6, COX5A, COX6B1, COX7B, CPLX3, CREB1, CRNKL1, CSF1, CSNK2B, CTCF, CTDSPL, CTU2, CUL2, CYB5R3, CYP11A1, CYP4F12, DCAF13, DDX17, DDX18, DDX56, DDX59, DENR, DHX33, DHX35, DMAP1, DNAJB12, DNAJC28, DNLZ, DNM1L, DNM2, DONSON, DPH3, DPYSL3, DYNLL1, DYRK1A, EIF1, EIF1AX, EIF2B1, EIF2B2, EIF2B4, EIF2B5, EIF2S3, EIF3D, EIF3I, ELAC2, ELOC, ELP1, ELP3, ELP5, ELP6, ENO1, EP400, ERC2, ESRP1, EXOSC2, EXOSC5, EXOSC8, FAAP24, FAM131C, FBLN5, FBXO41, FCF1, FCN3, FDX2, FKBPL, FNTA, FNTB, FOXRED1, FPGS, FREM1, FSAF1, FSBP, GABPA, GAPDH, GART, GATD3, GFER, GGA1, GGPS1, GINS4, GK, GMPS, GNAS, GNG12, GOLGA6L4, GPATCH4, GPS2, GRIK1, GTF3C1, GUK1, H2BW1, HAO1, HARS1, HAUS1, HAUS5, HDAC3, HEATR1, HEMK2, HIGD1A, HILPDA, HLCS, HNRNPA1, HNRNPM, HP1BP3, HPCA, HSD17B10, HSD17B7, HSPE1-MOB4, HUNK, IARS1, IARS2, ICE2, IGFBP7, IMPDH2, ING3, INPPL1, IQSEC3, IRF8, ISCA2, ITGB2, ITPK1, JAG1, JAK1, JMJD6, JUNB, KDM8, KEAP1, KISS1, KLHL12, KLHL21, KLHL32, KNL1, KRT10, KRT24, KRT25, KRT74, KRTAP10-11, KRTAP10-6, KRTAP10-7, KRTAP10-8, KRTAP11-1, KRTAP12-4, KRTAP13-3, KRTAP19-8, KRTAP22-1, KRTAP23-1, KRTAP24-1, KRTAP25-1, KRTAP26-1, KRTAP6-2, KTI12, LARS2, LBR, LCA5L, LILRA2, LIPI, LMNTD1, LONP1, LPIN1, LRRIQ3, LSM12, MAGEA1, MAK16, MAP3K7CL, MCAT, MCF2L, MED1, MED22, MED23, MED24, MED30, MED4, MEIG1, MEPCE, MFAP2, MICOS10, MIS18A, MMS19, MOCS3, MORC3, MPDU1, MRGPRF, MRPL12, MRPL13, MRPL22, MRPL3, MRPL38, MRPL39, MRPL47, MRPS10, MRPS12, MRPS21, MRTO4, MTG1, MTHFR, MTREX, MYC, MYF6, NAA20, NAA50, NAA60, NAE1, NARS1, NBPF1, NDUFB10, NELFB, NIFK, NIP7, NKAP, NMT1, NOC4L, NOL10, NOL8, NOM1, NOP10, NOP58, NOPCHAP1, NRBP1, NRF1, NSUN6, NUDC, NUP155, NUS1, ODAD1, OGT, OLIG2, OMA1, OR13J1, OR52E2, OR5P2, ORC2, ORC5, PAH, PAICS, PAK1IP1, PALMD, PAM16, PAN3, PAXIP1, PCF11, PCYT1A, PDCD11, PDCD2, PDE4C, PDPK1, PDRG1, PDS5A, PDSS1, PDXK, PELO, PES1, PFKL, PGD, PGLS, PGP, PGS1, PHACTR4, PHB2, PKN3, PLCE1, PLEKHG4B, PMAIP1, PNO1, POFUT2, POLG2, POLR1A, POLR1B, POLR1E, POLR1H, POLR2E, POLR3C, POLR3H, POLR3K, POLRMT, POP4, POP5, POTED, PPP1R7, PPP4C, PPRC1, PQBP1, PRAME, PRMT5, PRPF39, PRR30, PSMA3, PSMD13, PSMF1, PSMG1, PSMG4, PYROXD1, PYURF, RAB11A, RAB6A, RABGGTB, RAD9A, RAP1GAP, RBM14, RBM19, RBMX, RBMX2, RIOK1, RIPK2, RNF157, RNF17, RNF25, RNPC3, RPA1, RPL11, RPL13A, RPL23, RPL24, RPL28, RPL3, RPL32, RPL35A, RPL5, RPLP0, RPLP2, RPP38, RPS11, RPS18, RPS19, RPS20, RPS21, RPS24, RPS26, RPS27A, RPTOR, RPUSD4, RRM1, RRS1, RSL24D1, RUNX1T1, SAPCD2, SART3, SAV1, SCAMP2, SEH1L, SEMG1, SENP6, SGO2, SHQ1, SIK1, SLC19A1, SLC25A22, SLC25A3, SLC4A7, SLC6A4, SLF1, SLITRK2, SMARCA5, SMARCB1, SMC5, SMC6, SMIM9, SNRNP35, SNRPA, SNRPB2, SNRPC, SOD1, SOD2, SON, SPEN, SPOUT1, SRARP, SRP54, SRP72, SRRD, SRSF10, SRSF3, SS18L2, SSB, STH, STIL, STOML2, SUMO2, SUMO3, SUN2, SUPT4H1, SZRD1, TAF1B, TAF1C, TAF5L, TARS1, TBL3, TBP, TBXA2R, TCF19, TCP10L, TDP2, TFF3, THRAP3, TIMM10, TIMM13, TIMM23, TKT, TLR3, TMA16, TMEM17, TMEM178A, TMPRSS2, TMPRSS3, TMX2, TNFAIP3, TNFRSF14, TNFRSF1B, TNS2, TPI1, TPT1, TRAIP, TRMT112, TRMT5, TSEN54, TSPAN8, TTF1, TTI1, TTLL6, TUBG1, TUFM, U2SURP, UBA52, UBTF, UGT2A3, UMODL1, URB1, USF2, USP16, UTP14A, UTP15, UTP18, UTP23, UTP4, VARS1, VARS2, VCP, VHL, VMO1, VMP1, WARS2, WDR3, WDR4, WDR43, WIPI2, WNT6, XPO1, XRCC5, YARS1, YBEY, YTHDC1, ZBTB17, ZFPL1, ZFX, ZNF213, ZNF217, ZNF234, ZNF407, ZNF721, ZNF736, ZRSR2, ZZZ3

Column: mmc2.xlsx-transcription-related_genes-Transcription-related_gene
Genes (28): CCNH, COPS5, CREB1, GABPA, GTF3C1, MED1, MED23, MED24, MED30, MED4, MRPL12, MYC, NIFK, POLR1E, POLR2E, POLR3H, POLR3K, POLRMT, SMARCA5, SUPT4H1, TAF1B, TAF1C, TAF5L, TBP, THRAP3, TTF1, USF2, ZNF217

Column: mmc2.xlsx-translation-related_genes-translation-related_genes
Genes (53): COPS5, DENR, EIF1, EIF1AX, EIF2B1, EIF2B2, EIF2B4, EIF2B5, EIF2S3, EIF3D, EIF3I, HARS1, IARS1, IARS2, LARS2, MRPL12, MRPL13, MRPL22, MRPL3, MRPL47, MRPS10, MRPS12, MRPS21, NARS1, PELO, POLG2, RPL11, RPL13A, RPL23, RPL24, RPL28, RPL3, RPL32, RPL35A, RPL5, RPLP0, RPLP2, RPS11, RPS18, RPS19, RPS20, RPS21, RPS24, RPS26, RPS27A, RSL24D1, TARS1, TUFM, UBA52, VARS1, VARS2, WARS2, YARS1

Column: mmc2.xlsx-RNA_association-related_genes-RNA_association-related_genes
Genes (95): ADARB1, CCNH, CLNS1A, COPS5, CREB1, CRNKL1, CTU2, DCAF13, DDX17, DDX56, DHX35, ELAC2, ESRP1, EXOSC2, EXOSC5, EXOSC8, FCF1, GABPA, GTF3C1, HARS1, HEATR1, HNRNPA1, HNRNPM, HSD17B10, IARS1, IARS2, JMJD6, LARS2, MED1, MED23, MED24, MED30, MED4, MOCS3, MRPL12, MTREX, MYC, NARS1, NIFK, NOP10, NOP58, PCF11, PDCD11, PES1, POLG2, POLR1E, POLR2E, POLR3H, POLR3K, POLRMT, POP4, POP5, PRMT5, PRPF39, RBM14, RBMX, RNPC3, RPL11, RPL35A, RPL5, RPP38, RPS19, RPS24, SART3, SMARCA5, SNRNP35, SNRPA, SNRPB2, SNRPC, SSB, SUPT4H1, TAF1B, TAF1C, TAF5L, TARS1, TBL3, TBP, THRAP3, TRMT5, TSEN54, TTF1, USF2, UTP14A, UTP15, UTP18, UTP23, VARS1, VARS2, WARS2, WDR3, WDR4, YARS1, YTHDC1, ZNF217, ZRSR2
